Paper: PMC12549544 (part 1 of 3)
Source: Rummagene, which extracts columns of genes from supplementary tables. Genes are given as human symbols even where the study used another organism, and not in the table's order.

Column: main.nxml-Table_2-Gene_name
Genes (11): TFAM, MYH7B, PGAM1, PGK1, PYGL, DUSP1, GPI, MT-ND1, RPL32, NRF1, HK1

Column: mmc2.xlsx-AA_D1_VS_D7-Name
Genes (2253): DAO, PSMC3IP, CCND1, ABHD4, DOHH, FBXO9, DLGAP1, CDCA7, PPRC1, OVCH2, CRYGS, CD9, ENTPD2, SPATA13, SUZ12, PERCC1, PPP1CA, PALMD, CEP250, PCDH11X, CENPM, CD300LG, TAOK3, LMO1, SMPD2, CBFB, PDK2, KCNMA1, TXNDC9, OTOA, BCL7A, FSCN2, COPS4, TMEM255A, PIMREG, ADPRM, LPAR3, OPCML, NUB1, SESN2, CCDC88C, DKK2, RASGRF1, MYO1F, PHYH, KCNE3, MID1IP1, GP5, CNTLN, TSC22D1, VPS37A, SLC2A12, GAMT, EDF1, GMDS, FBXO31, CACTIN, MCM2, LACC1, CCR2, CACNA1I, ARL4A, TOM1, DPEP1, EAF1, CLN6, ASB13, CCN2, GGACT, RAB19, CCDC198, LMOD3, NTMT2, CHMP3, PSTK, KREMEN1, HEXA, SIK1, LXN, VSIG4, LRRC31, FBP1, KLHL23, TRIM71, EFHD1, TMEM245, GABARAPL2, GNRHR, CEP128, NKX2-3, ARHGAP22, OCLN, SIPA1L2, TES, FDFT1, SLC22A23, ALPL, PSAT1, PLAG1, KCNJ12, SQLE, APBA2, GPR34, CHMP7, CASTOR2, NMRAL1, KXD1, EPSTI1, RTCB, LSS, MYL2, CDK15, PPP1R1A, UBE2G1, MRPL27, COL4A6, SCAMP2, HEATR3, FBXO48, LY86, CYP2D6, KCNN1, RBM41, MYCN, FAM135B, AFMID, HTR3A, ANGPTL5, GDAP2, TTC14, EXO1, NHLRC3, NIN, SYNPO, TMEFF1, GPRC5C, CRBN, INSYN2A, PPP3R1, RAPH1, USP45, NRG3, FANCI, ADGRB3, CTBS, SLC5A3, FBXW5, BTBD8, MAP3K15, CCDC92, KLF7, SEMA4G, CYP51A1, LIPT2, ARSI, ALAS1, METRN, ENTPD1, MSRB1, PAQR3, NXNL2, RWDD2A, ANAPC16, MSMP, DOCK3, CRACD, RHBG, KIF21B, CRIP1, SLC26A8, ITGA7, FREM2, HBEGF, SUOX, DCAKD, WIPI1, CASS4, DNAAF6, MYL11, CEP89, MICALL2, FMNL1, RAP1GAP2, PPP1R3G, ANKRD1, B3GALT1, SLC7A9, GABRP, MND1, ILRUN, ABRA, SH2D1B, CACNA1D, ST8SIA6, STBD1, CXCL14, AARS1, HSPB3, SLC25A48, GGPS1, SAR1B, EMC6, PFKM, ATOH8, PRKAB2, NKIRAS1, ATAD5, ZBTB18, IQUB, UBE2E2, DNAJB2, GRIP1, SLN, PXN, ARHGAP44, SORT1, TUBA4A, NARF, OSBPL6, PINK1, ETNK2, FAAP24, LPAR6, SLC25A30, IAH1, STARD8, TMEFF2, LRRC42, RGS9BP, CENPF, TNMD, NCAM1, SOX8, LAMP1, NHSL3, CORIN, ZNF366, PIF1, RUFY2, DDX1, SGCZ, PLPPR4, HHIP, ZBTB39, LARP1B, RBM12B, NCAPH, PGAM1, MSC, ASB10, NPEPL1, SREBF2, NCAM2, FBXO5, SNRNP48, ETV7, SORD, F3, USP13, TREM2, CD24, LRRC3B, NRP2, POLG2, NRBF2, LOXL2, DNAJA4, MTO1, ZNF704, DYNLT3, MPHOSPH10, TCEA3, ADGB, RMC1, RALGPS2, CCDC77, TNRC6C, UFC1, MMP2, TMEM120A, PHKG1, FANCG, BDKRB1, LHCGR, EPB42, TESK2, LIN9, CLIC5, AWAT1, CRB2, ZFYVE1, NOX1, SLC37A4, PANK4, B3GAT1, KCND3, PSMA1, NUDT6, CALML4, COL19A1, SYP, MAT1A, UMAD1, CNTNAP1, VCP, NMNAT1, LIMCH1, SFR1, DCAF6, MBD3, JPH3, FIBIN, CA2, HMMR, SPSB3, TRIM45, PRSS23, HBE1, TSC1, FBXO40, BCAT1, GINS2, LEF1, SLAMF8, MPRIP, MXD4, CARD9, TIMP2, RAB41, RRM2B, VASN, ADGRB2, PRKG1, TBCCD1, PLCXD2, RGN, ACY1, TOP2A, S100A10, PRDX6, EXOSC3, MBNL1, PTS, PEBP1, CAPRIN1, FAM117A, CADM1, RPL3L, GOLGA1, EPN3, DIO3, OPN1LW, CHMP2A, PARK7, TSPAN10, CEBPB, CTTNBP2, TUSC3, ARMH4, ENGASE, FAM110B, BIRC2, XKR6, COPS5, SLC4A8, POU6F2, RBM3, GPR39, SLC20A2, SLC60A1, MOSPD1, PROB1, SPSB1, DHCR7, PLXNB3, HSD17B7, HSP90AB1, SLC35F3, COMMD4, NDC1, TNFRSF8, FCRL4, SKA3, GBA2, GRIK3, RAD52, TBX1, VNN2, CTNNA2, MAPT, BIRC5, PDZD7, ABI3BP, FGF7, GRAMD4, KLF2, HOMER3, BORA, FLRT3, LGALSL, VEGFD, RGS18, USH2A, RNF123, SEC14L5, GZF1, TOP3A, DNAJC16, GULP1, CDK6, GATD3, PLA2G12A, CMKLR2, CCDC92B, LIPA, PRDM4, PRKN, ERBB3, INTS5, FAM131B, PTAFR, COL6A3, ADPRH, ALS2, PSTPIP1, COQ9, CXCR4, AANAT, PAX7, GAL3ST1, MYMK, RANBP1, COL25A1, GSN, DRC5, MYO1A, PDP1, SGK1, KLHDC8A, MUSK, RNF10, MPI, AGPAT5, POLA1, RXRA, KBTBD12, SMC6, EPM2A, DCTD, DES, FAM13A, NT5DC2, CCR7, AHSG, TENT5C, CYP3A4, RAD50, RASL10B, SDR42E2, ADCY7, PALS2, PRPS2, ZFAND4, GFRA2, SRBD1, FAM180B, BHLHA15, TK1, SYNE2, MSTN, COQ8A, ACSBG2, NPL, GNPAT, IGF2BP2, MS4A4A, DDIT4, RYR3, ADGRG2, RIF1, MMD2, CIMAP3, PLXNA2, COL6A1, TECRL, PIWIL1, NID1, KCNJ2, SMC2, TSPO2, EZH2, G3BP1, SPATA4, PCDH1, GJA1, PER2, WFIKKN1, PDE4D, TIPE3, STX11, SEPTIN12, RAD51, JPH1, ZNF106, DNAJB13, TMEM151B, DCPH1, PGGHG, MYLK3, NF2, FGF10, GJD4, KCNC4, ARHGEF1, NKAIN3, LITAF, BLM, HLA-DMA, TAGLN, SMAD9, CD74, ANXA7, TAPBP, RAD18, MAPK8IP1, RDH5, KIAA0319L, ZNF827, RYBP, MOGAT1, TRPM5, NME1, TRABD2A, PTP4A3, CTSC, ACAA2, CENPP, RNF103, MTARC1, MYBPC2, GPR37, FARSB, ENAH, GJA5, ZBTB45, DPP10, MYOM1, TIMELESS, B4GALT6, RAB38, ACP5, TRAF4, CHAC1, MTCL1, INSYN1, GPSM1, IRS4, LRRC43, ADIPOR2, HIC2, NIPSNAP3A, UBB, NPR3, MAP2K3, SERF1B, SCNN1A, NEK9, CGAS, MEI1, HBA1, SERINC1, WASF1, KIF15, FNDC4, KAZALD1, SLA, RFC5, FGFRL1, SCO1, TANC2, RAP1GAP, FAM181A, OLFM1, ITGB2, PGK2, CCDC12, CASQ2, HINT2, CFAP61, TNNC1, DDX55, XKR7, KLHDC2, FBP2, GALNT3, KYAT1, ERI2, COL8A1, GRHL3, LDHA, CDKL1, AFAP1L1, STARD4, KGD4, HIF1AN, SRPX, FAT3, PPIL6, PTGS2, ATOH7, PIGM, SLC45A3, CCNJL, CFAP263, MAP3K20, ABCC5, PAPLN, ACOX2, GDF10, ANP32A, SLC26A5, DEPDC7, F11R, VOPP1, ADH1C, ADCY2, CDK1, COL28A1, GSE1, DUSP29, ZNF488, SEMA4B, NSUN3, MSMO1, HOXA2, REXO5, SSBP2, BARD1, NEK10, ST6GALNAC5, WNK4, SLC2A6, CARNS1, CFAP70, FDPS, HAS2, SLC6A1, RAC2, COQ10B, HEPACAM, SCRN3, CORO2B, ATF7, NCAPH2, FBLN5, SLITRK3, FGF22, PNPT1, PLA2G4F, TPPP, PCMTD1, B2M, TBC1D8B, UBE2M, HTR6, HAL, TLCD2, DTX3L, CDH4, TMEM62, TAP1, MIEN1, RBKS, CENPT, C3, SS18, BCOR, ISLR2, G0S2, ENKD1, COX7C, IRF9, CBY1, RD3, NT5DC1, ST3GAL2, PLXNA4, ENG, LY96, DOK4, AGO2, SUGP2, NUP42, FKBP1B, RHOQ, LDHB, PMP22, SOST, ENO1, PDZRN4, PPFIA2, NAXE, GPD1, RET, PPL, CHEK2, GTF2IRD1, FANCM, PENK, SOCS3, SELENOO, MOB2, COPS7A, TTL, MYC, SMC5, PKLR, RRAGD, IRF7, SERPINF1, COL1A1, XK, KCNB2, PEX13, DTYMK, UGT8, ADK, LAMTOR5, TOR4A, STIL, SLC41A2, MAPKAPK3, EPDR1, ERAP1, ESPL1, JCAD, SLC47A2, ST6GALNAC4, MAPRE3, RGS9, CPAP, HFM1, TOMM40L, SLC25A33, PLOD1, MYCBPAP, CCN4, PPM1J, HMBOX1, MANEAL, MPP4, EEF2K, AK1, TMEM171, VPS37C, TNFRSF4, NREP, PDXP, PITHD1, IGSF9B, VTCN1, PHF19, ESCO2, FGFR3, CSMD1, RIOK3, TPRKB, CDK5RAP2, SPC25, SEC11A, RAB40B, MEMO1, FMOD, ALDH7A1, KCNJ16, OLA1, ALK, ARIH2, GPR37L1, ANKDD1B, RASL10A, NCAPG, ELOB, SIRT2, WDR75, TMSB15B, HPGDS, LMAN2L, SSX2IP, UNC13B, LRIG1, TECR, STK17A, TF, ARV1, LCT, IFIT5, FLII, FITM2, UROS, SLC6A13, NLGN3, KLHL31, CYFIP2, CAPN5, SNCA, PLA2G4A, CTH, WNT2B, OGFOD2, MYL4, PHOSPHO1, TMEM63A, HHIPL2, SLC19A2, SLC7A5, ANXA11, RPS28, COCH, PEBP4, DPT, PLN, ALDH4A1, BCAP29, TLL2, VIT, SERINC3, RAB5B, R3HDM4, COL22A1, MFRP, TMEM45B, ZNF503, WNT16, THBS1, SLC25A15, BBS12, FAR2, NUP160, CCNE2, CDH7, TMEM120B, RMDN3, APOOL, HAUS3, ENTPD6, FZD9, TOE1, GPR149, PER3, MCOLN3, CALCA, LYRM9, CEP135, HOXA3, ZNRF2, MYOM3, PDLIM5, PROSER1, STAT4, C8orf34, SMPDL3A, LNX1, PSMG2, ADSS1, ACBD7, SHISA6, KCNAB2, ADSL, SAFB, KBTBD8, ARHGAP39, PCARE, ALX4, BICD1, FILIP1L, METTL24, RAB25, ASB1, CACNA2D4, KIAA0040, APOA1, DARS1, TERF1, KCNK10, PATZ1, TGFBI, FBXL22, CPZ, PLXNC1, FANCE, WIPF1, PCF11, PCDH15, DNAAF2, PPP1R3D, GABRA1, ACKR5, SLC35F1, CSRP2, SLC3A1, MRPS17, CROCC, PPP1R3B, MSS51, DTX2, AP3M1, ENTR1, PTK2B, CORO6, MAP4K1, FSTL3, CNR1, ASS1, DIO2, MAP2K6, COMTD1, APOD, UEVLD, IBSP, CLDN19, PPP1R2, ZMIZ1, COX6A1, TRPV3, NATD1, WDFY4, DMXL2, NXNL1, BST1, HMGN4, KCTD20, OSGIN2, DNASE2B, STYK1, KCNH2, ECHDC3, KCNG3, ERBB2, EFCAB10, APELA, CCND3, CACNG1, SPRTN, KLHL3, ABCF3, ALKBH2, POP1, ALG6, RNF139, SCG2, FGF2, NSDHL, ARL8B, JAKMIP1, CAB39L, SRCIN1, EEF1A2, EAF2, RTTN, PGPEP1L, HEY1, ENTREP1, ITGB6, AGL, USP18, TMEM80, SLITRK5, GPR160, RSPO3, TAF1C, BUD31, TNFRSF1B, CD99L2, CDH19, ATP6V1G3, STRIP2, TUFT1, RWDD4, BOC, FBXO32, WNT4, KIFBP, LOXHD1, CAP2, MYF5, SLC4A10, SMIM29, P2RY2, SYPL2, OAT, FN3K, STAG3, EMID1, NEURL2, LDLRAD3, SARM1, TYW3, CSGALNACT1, NDC80, ZNF385A, KIF2C, PLK4, SPOUT1, CAMK2A, TPH1, FREY1, LRP8, USP42, COMP, TBC1D8, ANXA1, PNLDC1, ST6GALNAC6, FAM114A2, FGF16, ALG13, COL13A1, CMSS1, F2RL2, CYP7B1, RCBTB2, SAT1, PLK3, LSG1, GLA, CD3E, TMEM9, OAZ1, DRC9, SLC35F2, MYOZ1, SPRN, BHLHE40, BMP5, EPB41L5, PLAA, LRRTM4, RBL1, ANKRD66, SYNJ2, CUL5, FOCAD, KLF11, ORC6, PPM1E, P2RY14, CHURC1, SMCR8, AXIN2, CEP170B, SDK2, MOV10, CREBZF, BLCAP, MAST4, AASS, FHL1, SACK1B, POLQ, SPATA7, SPP2, PRRG3, MYH7, RASSF3, CDH10, ZNF703, DDX20, TLR3, MBP, ZFPM2, LARGE1, GATM, RPL3, NFASC, FRA10AC1, RAD54B, CYP11A1, CCNL2, WNT1, CD38, BMF, REPS2, CENPX, TEX30, TMEM174, PGP, GRID1, CAPN3, MRPL50, PLVAP, HOPX, RABL2A, CLDN5, THUMPD1, KNSTRN, BPGM, CLIC3, WHAMM, FABP9, FRMD7, TMBIM4, KLHDC4, DNAJC17, DPH7, ZFAND5, ACACB, ASPM, GRAMD1B, MYBPC1, NPM3, ZNF821, PTPN3, AMFR, TMEM65, DNA2, PAFAH2, MAK, ANKRD22, PTPRF, NRG1, GRHL1, ATG14, JMJD6, BAG3, TMEM140, ATP6V1E1, DLEC1, CLCN4, NANS, GLRX, GABRB2, EGFL6, KLHL22, RDH14, RBM47, NUF2, CTDSPL, SLC16A7, TAF4B, KLHL24, ADGRL3, ACYP2, RPS27L, MPEG1, DRP2, POLG, NOS1, NDUFB9, DKK3, ZMYND10, MCRIP2, CDK5RAP1, CCNT2, AKR1E2, LSM8, SOD1, SIDT2, REXO2, CNKSR2, CHRNG, MED8, TSPAN13, CREM, ATP5F1C, GLIS2, CACNA1H, MTMR7, PRKAG3, KCNK15, MDGA2, AGPAT2, ANKRD49, HSPA2, PRKCQ, NEURL1, PNRC1, ABCD2, RSKR, JMJD4, MFSD6, VRK1, ANGPTL1, CACNG4, CPNE7, MGST3, ZPLD1, ATG101, HSP90AA1, NOCT, GANC, CHTF8, HOXA7, WDHD1, ACTA2, SF3B6, PRMT1, HAGHL, PIGV, HMGB2, RFTN2, NAAA, PSPH, SLC16A4, SLC29A4, CCL21, PTGES, CMKLR1, ASPA, RAD54L, EGR3, MYO7B, SGMS2, MCTP2, ALDH5A1, CASR, PFKFB4, TOX, RASGEF1C, INSIG1, MTHFS, COX14, CSF1, BDNF, DAAM1, UBR3, C7, AOX1, NCOA4, SLC2A11, SLC61A1, BRCA1, LONRF1, GSTA4, SDC4, EIF4G2, TOM1L1, RBMXL1, SLC60A2, NR2E1, SOX10, PNOC, MST1, DEF6, MEST, SLC25A21, FEM1A, APEH, GKN1, GPI, DHRS7, NT5C3A, MACROH2A2, CIP2A, LUC7L3, DNAJB4, GYPC, SEC23A, MDFI, SPOCK2, MYCL, POLR3H, PITPNM3, PCBD2, NMRK2, LCAT, TPBG, KCNJ3, RNF122, TRIB1, LEUTX, PNPLA3, RNASE6, CLEC19A, PSMC2, ESRRG, NFKBIA, KLF6, TP53INP1, RASSF7, UBAP1L, EDA2R, POLA2, ALDH2, NKD1, TNFRSF9, PIK3R6, MMS22L, RHOV, JAG2, INCENP, STON2, SOS2, CA4, CXCR1, ALOX5, IGF2, CENPQ, FLVCR2, SYNDIG1L, DUS3L, VWCE, NUDCD3, RAVER1, CPN1, TEPSIN, AGBL5, SLC9A2, COL4A5, CEP112, CSAD, THAP1, PHKB, TAFA5, PTHLH, CTSS, SCRG1, PCP4L1, PARP16, MILR1, OPTN, MARS2, GPR20, NOS2, RNF170, TUBB1, HNMT, CCNG1, ADGRB1, SC5D, PODN, BUB1, ABCF2, ACTC1, PTPRC, H1-0, ACYP1, CDT1, CHEK1, ARGLU1, WWC2, BARX2, PAQR8, TNNT3, FUNDC2, SINHCAF, TCAP, FANCB, HOMER2, UBAC1, DISP1, PLCXD3, MXRA8, TNNT2, STAC3, CARHSP1, NRGN, YARS1, GAPDH, HBP1, DHCR24, DUSP15, SEC11C, ESR2, ARRDC2, DTL, PRKX, MYB, OLFM3, SFT2D3, COL1A2, NRSN1, MEGF11, VAV2, HSD11B2, MVD, CDCA2, DPEP2, PCDH8, MAP3K12, EMG1, FBXO22, YIPF7, MPZ, BRCA2, GBGT1, AZIN1, SLC35D2, TMEM121, TRIM2, KBTBD3, SYK, CSF1R, RSPH3, EFNA2, GNG2, MCM6, ATE1, KCNK4, RNF213, ANKRD29, EIF5, PARVG, DGKI, SLC2A9, TAP2, SPARC, RGCC, CTSZ, ATN1, ARHGAP32, CLK1, OLFML3, HDIP1, SQSTM1, MRM2, C1QA, CLRN1, ATP13A2, GJD2, MNS1, PTPRE, CHDH, ETFRF1, GPHN, TLR4, DEPDC1B, RASA2, CLIP4, STRBP, KCNH6, DPP8, CAMK1D, CST3, CTSB, APRT, LGI1, MBD2, CD6, AGTPBP1, OTOS, KCNQ1, MARCO, NEK2, SLC27A1, TOB1, HPS1, LAPTM4A, TARS1, ENPEP, GCLC, GJB2, DNPEP, ASAP3, CDK2, MYO9A, PNRC2, MSX2, AIFM2, TRIM36, AP3B2, PMAIP1, SLC19A1, L3MBTL3, USP43, GLUL, ASIC4, NKAIN1, CFAP100, SEC31B, VAT1L, RPIA, ASB4, NECTIN3, NCAPG2, ING5, CARNMT1, SLC16A9, ABCB5, SALL4, P2RY8, TTC24, CASQ1, IBA57, VSTM2B, AMD1, TNIK, CMPK2, MRC2, GNAZ, DPF2, BASP1, HDLBP, LGI2, CCR9, NICN1, TAF1, BCL11A, LDLRAD1, RPLP0, DPP6, PTPRT, ZNRF1, MAPK10, SH3BGR, KCNU1, CAMK2G, MYO5C, SLC25A42, HYDIN, GCH1, TMOD4, CENPE, TRPV1, GLS2, ZNF839, PARPBP, CASP6, MYL1, PLBD1, SRSF4, RTKN2, DUSP22, RPLP1, C2CD4A, COL4A4, SFPQ, MPC2, ATG9B, SCD, DMAC2L, TMEM38A, CCN3, PCSK2, GABARAPL1, TMEM132E, NFAM1, MAPK8IP3, XPR1, STC2, DNASE1L3, CFAP90, ASB14, HDAC4, ABLIM3, GPC5, NPTX2, ACAT2, FAM13B, NME5, NTHL1, SLC25A13, EEF1AKMT4, CEP55, CDC34, RAI14, MYL3, GLI1, REEP5, SH3BP4, THBS4, PRR33, SCARB2, LINGO1, AHSA1, MME, DUSP3, KNL1, HAGH, RYR2, CNGA2, ZRANB3, PSMD4, TMEM82, IMMP2L, PTK2, VPS72, PTMA, VWA3A, TMEM230, CYP27C1, HTATIP2, CLSPN, ATF7IP, DDX52, RRAGA, DEXI, TMEM14C, SNTG1, HEXB, SMARCA5, TKFC, UROC1, C1QC, AMPD1, FIGN, CRISPLD2, NUDT13, SLC13A4, PCBP4, UPF3A, TNFRSF11B, ANO8, BAZ1A, QPCT, FOXP2, GPD2, FSD2, EMP1, NT5DC4, EPHB3, FKBP8, BMERB1, METTL18, PSMB4, IL22RA1, ADRB2, NAPEPLD, CCN1, HAPLN3, MATCAP1, TAPBPL, RASSF6, PPP4R4, SLCO4A1, TSPEAR, NOL8, PITX2, GCNT1, CHIA, NDUFA12, CDCA4, TMEM164, TMEM215, PNMT, SLBP, HTR2A, MRAS, IFI6, TBC1D16, PLEKHD1, NHEJ1, RILPL2, RELT, PRPF38B, SARS1, GEN1, SLC35F4, CYP2U1, SNX3, TMOD1, TMEM106C, LPIN2, NDUFB4, ACVR2B, MEF2B, CD320, DCDC2B, SLC39A11, MIXL1, BMPR2, MTBP, KCNK3, SART3, RFX2, DGLUCY, FGF18, NR4A1, PCMT1, BTN1A1, HK1, CISH, BAZ2B, ADAMTS8, RAB33B, RBM38, NCKAP1L, LAT2, TPM1, PAPPA, IGSF6, MAP1LC3B, URB1, KCNT1, E2F2, ENC1, ZDHHC3, SLC38A7, C1QTNF5, SEC61A2, BRICD5, LUZP2, RNH1, C1QTNF12, NR5A2, NAGA, DOK5, MCM3, KCNC2, ADAMTSL5, PGM2L1, WWP1, LAMB3, SIMC1, GORASP1, CAPZA2, ZNF800, RASEF, SPATA18, C1orf232, GPR171, DNMT3B, CACNG5, ZDHHC8, OGT, MAP3K7CL, P2RX1, PELO, TYMS, KIF14, SGO1, CTSK, KRT80, PSME4, PLP1, LAPTM4B, RMP64, ZFAND6, HIPK2, ATP6AP1, MARCHF11, MED9, SPI1, NSFL1C, TSLIG3A, PPP1R1C, SLC7A11, LMX1B, MAP3K8, DONSON, OSR2, ARRDC3, EME1, HSPA4, NINJ2, KIAA0753, DGKH, BTF3, MYLK2, DUSP26, USP35, KNTC1, PRELID3A, ABCC9, SPECC1, PGM1, LRCH2, SLC35G2, UCP3, FOXG1, ASB2, ANKDD1A, FRMD5, RPF2, DCTN2, KLHDC10, FBXO39, SLC24A2, FAM174C, ACSL5, CHRNA4, MCM5, RFC4, COA3, KIT, CTSD, RGS4, DDAH1, ST8SIA5, KY, BMPR1B, CIB1, ZBTB37, TTYH2, MAPK13, ALKBH5, CNN2, HOXA4, NEB, PON1, LRRC34, GLIPR2, SATB1, HSF5, AEBP1, C5AR1, MAN2A2, UHMK1, BIN2, JCHAIN, TMEM108, MYL9, COX17, ABAT, DPH5, PACRG, ME1, HSPA13, BHLHE23, CNTNAP2, CISD1, SLCO5A1, SCPEP1, CHL1, EPHA4, PIBF1, GOLGA3, SMARCD3, LAPTM5, SLC25A34, FOXM1, SSTR2, NASP, SYT6, MICAL2, EML5, SCN1B, FERMT2, ADRB1, CAPZA1, CSMD2, MAL, MRPL57, COLQ, TBXAS1, LYAR, ABCG5, DNM3, WDCP, GABRD, MLNR, RASL12, CENPC, MORN3, DLL1, ZBTB25, FAM174A, LRRC2, IL2RG, RRM2, GABPB2, HORMAD2, VANGL2, HELLS, VPS51, GINS1, OBSL1, SNAP29, PANX2, LIPH, CALM1, SHISA9, ZC3H12A, MYH10, GLRX2, DTD2, CDKL5, PTPRZ1, GPM6A, ATP1B4, DCTN3, PSMD8, TPI1, RCC1, TXLNB, DNAJC9, RSAD1, FSTL5, MYO10, CMAS, MAP1LC3A, MBNL2, ANKRD2, NUDT3, UNC45B, HTR2C, CEBPD, TENT4A, LPIN1, FAM110A, ABTB1, MAN2B2, CITED4, PHKA1, DRAM1, NPAS2, ISG20L2, RGMA, ADAT1, EYA1, CAPZB, RANGAP1, MEOX1, PGF, TRIP13, LCP1, PAK5, MSRB3, TMEM200C, SKIC3, CA8, PFKL, RTEL1, DLGAP2, DNAJA1, HMGCLL1, EXOSC9, APLN, AGXT2, DCN, IFI27L2, FNDC1, SCN3A, CDC6, SCNM1, GREM2, VIM, B3GNT4, COL4A3, DKC1, APBB1IP, BCL2L10, CTSA, MAPRE2, LMOD2, FN1, RHOBTB3, MDFIC, PXDN, NCEH1, RMI2, NKAIN4, UBXN2A, DUSP4, NES, ATP8B3, PTGER3, TSHZ3, P2RY6, CAPG, CDPF1, METTL6, ADIPOR1, PPP1R3A, APP, MYO19, MYSM1, ESM1, NEXMIF, GPT2, DPYSL4, P4HA3, RNPC3, CYP4V2, PLCL2, ZC2HC1A, SCARA3, LANCL1, MIS18BP1, APBB2, KIF4B, ADA2, GLDN, TRMT10A, FAIM2, KCNC1, SESN3, MFN2, MPG, TP53INP2, PLCH1, FBXO25, OASL, NUFIP1, MYLK4, PLSCR1, PFKFB1, KYAT3, SLC44A3, CACNA1C, KRT7, SHCBP1, UHRF1, TCF7L1, MED18, PITPNA, MYOZ2, CKMT2, BCAS1, HMGCR, TEKT1, NTRK3, EIF2B2, MIPOL1, JADE1, NMNAT3, SPRING1, HACD1, TPM2, GABRA2, PAPPA2, IFI30, COPS3, CDKN1A, ZDHHC2, ARL16, PRIM2, MFAP5, DMRTB1, KCNIP1, NRN1L, ATP4B, NPR2, HSD17B2, GRHPR, ABHD17A, PLEKHA6, ARIH1, GLO1, OSGIN1, DSCAML1, SLC12A5, TMEM132C, SH3TC1, SHROOM3, PALLD, CDON, FRMPD4, STK11, E2F8, CHRNA6, AMH, MAF1, MATN3, HPS4, TRIM41, ACVR1C, AHCYL2, SIRT5, MTCL2, HHLA1, FSD1, EIF1B, GIT1, RAD23A, CNDP2, PI15, LRP11, UCHL1, LRAT, RAB10, NGEF, HK3, RFX4, ERCC6L, CRYL1, POMGNT2, PRDX3, POLE, LDB3, ST6GAL2, NLGN1, RNFT1, POLN, KIF21A, RPS6KB2, SANBR, PUDP, RGS16, ELAVL4, RNPEPL1, KIAA1549L, CRYGN, SULT1B1, HJURP, ARHGEF26, GRAPL, MYCBP, C12orf43, TGFB3, OR51E2, TNNI2, HES1, ABCA12, AP1S3, C1orf116, TIMP4, RGS2, POLB, CCNB1, SLC38A6, SRR, DUT, RHOF, PNPLA4, PHGDH, ARHGAP45, RBM43, PSAP, SCG5, PRDM11, CPOX, SV2B, DAB1, BZW2, TSPAN7, VAMP3, GLT1D1, SYF2, RNASET2, NCKAP5, FADS2, PRP4K, FIGNL2, SHISAL2A, VAMP1, NDUFA6, CTNS, NR6A1, GPR65, CHRNA9, E2F5, CAMK4, ANKRD61, FURIN, PDCL3, ATP6V0A1, COL6A2, SYNGR2, TFAP4, PPIC, SCN5A, NAA80, AS3MT, TECPR2, IK, POF1B, GJB6, SLC10A4, CLSTN3, STK40, MADD, PPM1H, MCM10, PTPN21, RIC8A, UNG, FBN1, MSI1, GDF6, ZNF365, PIGB, PLPP3, MX1, PGC, ELMO3, ORC2, FKBP1A, TEKT3, USP28, PTPN6, TUBAL3, FMO4, TFAM, RNF217, MYBPHL, SERTM1, TAS1R1, YIPF1, MTFR1L, STK3, MGAT4D, EHD3, ASNS, SEPTIN3, TMEM41A, FGFR4, IGFBP7, FZD3, MTR, SLC39A13, RIMS4, C4orf54, GADL1, SENP1, TMPRSS13, SDR42E1, FAR1, SYNPO2, FGL2, NDE1, LTO1, NDRG3, SRL, FBLN7, HECTD1, CDC7, IL12RB2, FA2H, PRCP, MEX3A, STK32C, ATP6V0A4, PPDPFL, HECW1, BAG2, PLB1, ENPP4, RECQL4, WDTC1, ATP9A, LTBP2, SPINK5, TOR3A, TTLL9, TACC2, AMPH, SREBF1, FGF5, ANKRD9, MYOM2, SHOX, TLE2, DCUN1D5, CDCA3, CAD, TMEM130, SEMA3B, FBXO30, TRAIP, SNX24, VCPIP1, COL21A1, CENPS, ADM, TTC39C, MRPS14, REEP6, ADRA1B, SLC16A3, C1S, CRYM, GEMIN2

Column: mmc2.xlsx-AA_D7_VS_D14-Name
Genes (501): MVD, MAPRE2, TMEM45B, NAA80, TUBB3, NPR3, KIF11, AS3MT, RCSD1, GSC, IER5L, ENTREP1, RAD51, SLC27A1, DMGDH, H2AJ, SLC2A4RG, ST3GAL1, GSE1, CDCA7, TTK, MON1A, SH2B2, TNFAIP2, NCAPH, IGF2BP3, CDC7, C1orf115, SKA3, COL14A1, RET, HES4, NDC80, DLK1, CDC20, GPAM, B4GALNT4, PDE10A, CD74, ZFYVE1, BRCA1, VNN2, CASQ1, SLC6A9, ERCC6L, PIEZO2, DEPDC1B, AQP9, OBI1, HASPIN, SPOCK1, ADAMTS8, APOA1, TMEM98, PAK5, MADD, LIMD1, NKAIN2, CSF1, CHCHD10, PTPN7, RBM3, HBE1, LAMB4, MYO16, TACC3, PTPRT, PRIMA1, CHST13, CPZ, CKAP2, DCUN1D4, NUSAP1, GRAPL, TACC2, DOK6, RHOU, PBK, TRARG1, INSC, ESPL1, MIS12, SYTL1, SLC23A3, BORA, NEK2, ATP11B, DCX, MASTL, OTULIN, HSD17B2, RHOBTB3, ASPM, SPATA4, TCAP, MARCO, CENPI, PTP4A3, ADAMTS6, CAPG, PALM2AKAP2, DCTD, LRRC52, KCNU1, KIF2C, CBARP, GPM6A, CIP2A, SCN8A, HEXIM1, ESM1, SCRIB, MYL9, INCENP, MAP3K8, MCPH1, KCNJ2, GRM4, EGR2, PGAP2, SPOCK3, ALPK1, POLR3K, MATK, DCBLD1, MTBP, PRRX1, KIF20B, ALAS1, CHRNG, LMNB1, KCNMB4, RASL12, SLC7A3, DTL, FANCB, ASIC1, SLC24A4, SUGCT, THRSP, CCR5, DLGAP5, TINAG, H3C10, ALKBH4, CYYR1, NEIL3, SLC4A7, MAPKAPK5, SACK1H, WNT5B, ZNF513, ETNK2, POU2AF1, HSF5, GPX7, ADCYAP1R1, TRIP13, CCDC71L, CA10, TMEM140, UHRF1, C5orf34, MBTPS2, MFAP2, FABP4, ST8SIA6, NAALADL2, ZNF703, TK1, GCNT4, TMEM17, BUB1, TAP2, EGLN3, PDK4, RECQL4, FNDC1, MELK, ADAMTS17, PPP1R12A, TAS1R1, DCLK2, E2F8, SLC4A8, VPS37C, FAM181B, CHADL, EARS2, MPP3, IKZF3, TERF1, HMMR, GIT1, SLC31A2, CKAP4, BHLHE23, MUC6, TBX18, PANX1, MYBPC3, STIL, DDX11, SHCBP1, ADGRG2, ADAM12, NSDHL, KCNJ12, ANLN, FAM78A, SIAH2, CD3E, GMEB2, KLHL30, SMAD6, P4HA3, NCAPH2, SAXO1, KIF18A, KCNIP4, CBX7, CENPW, CA2, KLHL38, DHRS9, WDHD1, CRISPLD1, TPD52L1, AMH, KIF14, TRIM71, GAS2L3, CXCL14, FBXO32, DEPDC1, MYLK2, MPZL2, NCAPG2, RSRP1, FANCA, CCN4, KIF23, PTPRN, ADAMTS20, SLC6A13, CENPO, POLQ, CIDEA, NPTX2, LRRC17, HOXA1, EXO1, RANBP3L, NCOR1, GTSE1, DMC1, EGFL6, CENPE, ICA1, RACGAP1, UBAP1L, ANTKMT, NOS1, KIF18B, KCNH2, TXLNG, ZFP92, ATF4, C1orf74, SERINC4, MAF, MOXD1, PLIN1, FGF4, AQP4, LHFPL4, SLC25A25, TMEM233, PPP1R3D, TMEM170B, SLC9A2, DBNDD2, MXD3, CDC45, ECRG4, CDCA3, ECT2, TUBA1A, DIO2, IL13RA2, ERI2, KNTC1, ENTPD2, HELLS, BLK, TRAIP, G0S2, FOXM1, AGMAT, KIF20A, LRRC30, COL1A1, MPP4, SDR42E1, PTGDS, LAT2, GFI1B, LOXL2, DEF8, UBE2U, HJURP, UBASH3A, PTPRC, PPFIBP2, FMN2, CNOT9, PIK3IP1, FBN2, IL2RA, TMEM151B, SLC1A4, RGS4, TFPI2, ACACB, DYNC2I1, CENPL, PIF1, KIT, NES, ALKAL2, PALMD, CENPS, NCAPD3, TAPBPL, KIF6, SRD5A2, HMGA2, TOP2A, PARPBP, CDK2, DYRK2, PSD2, VILL, FOXG1, PLK1, OIP5, KIF15, PDPN, AURKA, CENPP, PSD, PLEKHH3, CCNB3, DIAPH3, KNL1, VGLL2, RGS5, CENPC, CKS1B, SELENOO, LPIN2, CYP2U1, NXNL1, H2AX, SLC6A12, NDST3, HMGB2, IRF6, BIRC5, MRPS35, DOCK8, SGO1, B2M, DNA2, SCNN1G, CEP55, TAGAP, CASTOR2, AK5, BTBD6, CCDC141, SPON2, ENPP4, KCNG1, KPNA2, THBS4, CENPU, MAT1A, PCP4L1, SCN2B, KIF24, RAC2, CDCA2, KCNJ6, CCDC88C, COL1A2, GPR12, MFAP5, SAPCD2, MGAT5B, C7, RASSF5, COL20A1, VPS37D, ADRB1, COL16A1, CENPM, SLBP, PLK4, ANKRD9, UPP2, C2CD4A, PRODH, TUBAL3, PLEKHA5, ARPP21, SLC45A4, LRRC15, SMC2, ASPA, PIANP, SUSD1, IQGAP3, ETNPPL, HSDL1, TARP, LPAR6, FRMD7, CUTA, SLC35A3, PMS1, NLRC3, PTBP3, HPSE2, ATG16L1, NCAPG, LBX2, HOMER2, RASAL3, PRR11, BARD1, KHDRBS3, MCM3, FANCI, KRT13, CDK1, SACS, GREM2, FKBP10, SLC25A48, SCRN2, AQP1, RGS7BP, PRC1, CENPQ, GATB, FGF1, SLC7A1, RERG, FGF16, BIRC2, ALDH18A1, CENPF, RRM2, MCM8, EFNA2, GRAMD2A, PHEX, CEP135, CADM2, FAM110C, DPP7, GRHL1, SLC15A2, NUF2, RUBCNL, MFHAS1, JAK3, PYCR1, SSTR2, KPNA7, ARHGAP19, LUM, MCM5, LRATD2, POLD1, SLC7A2, SLITRK4, CD3D, BUB1B, TYMS, KIF4B, BCL11B, DUSP29, ETFDH, IL2RB, PPP1R36, MKNK2, UBE2QL1, SYNDIG1, POPDC3

Column: mmc2.xlsx-AA_D14_VS_D21-Name
Genes (111): CD36, CRABP2, TIMP4, G0S2, GRAMD2A, DCLK2, EGR1, CCDC71L, UPP2, PDE10A, IQGAP3, SH2B2, MAP4K5, NCAPH2, SPECC1, MTMR7, NME1, AGPAT2, FNDC1, RRM2, FANCI, CENPL, PTGS2, ZNF703, GJA9, WDCP, KIF15, PMS1, KIF4B, NELL2, BTG2, DCX, PAX3, RFLNA, MKNK2, CA9, ABI3BP, LMOD3, NOS1, CIP2A, TBX15, AQP1, ULK1, MCM3, KNTC1, BBOX1, CENPO, CDK1, TXLNG, CCND2, CKAP2, TRIM71, LIPG, COL4A6, AGTR1, MELTF, CDCA3, H3C10, TOP2A, COL4A5, ADAMTS1, PIK3R6, BRCA1, SOD3, ACACB, HMGA2, B4GALNT4, LRRC15, CCL4, AFF3, CEMIP, LRATD2, CAPG, CDCA7, C8orf34, KCNK2, FLVCR1, KIF20A, CKS1B, ACP5, TECRL, CENPE, LRRC30, FOSL2, TK1, CENPS, KIF23, MCF2, SAG, TNC, UGP2, TCAP, SOST, KCNJ2, HMOX1, CNTNAP5, DCLK1, RAD51, BUB1, COL14A1, TLN2, NUF2, VOPP1, CCN2, EGLN3, PAQR7, DYRK2, ATP1B4, SOCS2, CPN1, BMP7

Column: mmc2.xlsx-AA_D21_VS_D28-Name
Genes (155): ADGRG6, SRSF4, CD3E, TP53INP2, CCN2, SLC16A3, JUND, DPP4, CNTNAP2, AGPAT2, B3GALT1, COQ10B, ZNF488, CARNS1, PPM1J, MID1IP1, PCDH9, MDH2, LRRC49, GNPAT, SESN3, ACSBG2, SPON1, SIK1, IL18, DIPK1B, SLC38A4, VSNL1, SLC25A25, CNTN4, HIC2, AKR1B10, GJA3, PCP4L1, GJA9, MYBPHL, TMEM140, GLRX2, DBNDD2, CHID1, NDUFA6, SLC15A2, HSD17B10, CSRNP1, TOB1, GCNT4, GPR174, VCAN, PAQR9, MAP2K6, OSBP2, MAP1B, OGN, EYA2, ADAMTS1, UQCRFS1, OTUD1, PDP1, FBP1, ZNF385B, MYOM3, SLC9A9, CD3D, TXK, TTLL7, RIMS2, RUNX2, HAS2, STMN2, SLC1A2, GATM, CRTAM, DNAJB1, PARP8, SMTNL2, NT5C1B, CDKN1C, HIGD1C, GPR34, TNFSF10, PROB1, COQ9, UNC5C, DNAJC6, SERPINE2, FST, UPK3A, ATP5MC1, IKZF3, TECR, COX10, KLHL30, IL15, CDH18, KCNB2, FGF7, FAM149A, PPP1R1A, TMEM163, FGD4, C7, PPDPF, CCDC82, SCN5A, MAL2, ALPK1, LSAMP, PGPEP1L, ZNF385D, TLR5, HRH2, RBM38, MOXD1, DUSP8, INSIG1, FLVCR1, BCHE, PHKA2, IL7R, NOX1, STAB2, FRMD5, SLC25A30, MAP3K1, SUSD1, TRPC4, PTPRN, GRB14, HAVCR1, PKIB, CD74, ARHGAP40, KERA, ABCA1, ATG9B, PFDN2, PEX19, ABCA4, PDE9A, INSYN1, LUM, AGMAT, BTG2, MAOB, OTOA, LRIT1, UQCRHL, ASB4, RSPO3, CASP7, KCNG2, SPRY3, IDH3A, MGAT4B, FGF10

Column: mmc2.xlsx-AA_D28_VS_D42-Name
Genes (133): BUB1, ABRA, CHORDC1, CENPE, HSP90AA1, SLC25A25, FSCN1, OTUD1, KIF4B, ERCC6L, NUSAP1, PENK, CIB2, FIGNL1, TWIST2, NIM1K, SBK2, PER2, PROSER2, LOC102724197, CKS1B, OTUD7B, NGFR, SGMS2, KNL1, KLHL42, COL1A1, SGO1, ECT2, TERB2, CPS1, TTYH2, H6PD, FGFR2, DTL, NEURL1B, CCNB3, NCAPH, RBM3, INCENP, CDC20, MYBL2, TULP1, CCNB1, DLL1, RGMA, CENPI, ZBTB32, ASPM, OSR1, GTSE1, KIF23, CDK1, DUSP1, CDCA2, CTBS, KY, MYCN, CDC45, KIF18B, FANCB, ENDOU, HSPB9, IQGAP3, ARHGAP19, DNAJA4, TNFRSF25, DNA2, CBS, BUB1B, STIL, JAM3, DLGAP5, PNMT, PDP1, APLNR, DENND2C, PNLDC1, FBN2, TMEM163, KIF2C, ANLN, PCGF6, PLK1, MCL1, KIF20A, NOCT, DDIT4, CNR1, ECRG4, LGALS2, E2F8, HSPA4L, CRABP1, FHL2, NEK2, RACGAP1, PTGDS, HIC2, SOX8, CENPL, NYX, FKBP5, DNAJB1, PCDH12, AURKA, KIF18A, NXNL2, RGS16, ERBB3, AQP4, PLK2, SARDH, ZNF488, FOLH1, ANKRD1, HSPA4, P4HA2, KAT2A, TNFRSF19, KLHL40, CPNE7, GPX1, SLC23A3, JMJD6, CPZ, HSPA2, HSPD1, MAPK8IP1, HSPA8, KPNA2, CENPF, FBP1
